Paper: PMC11224357
Source: Rummagene, which extracts columns of genes from supplementary tables. Genes are given as human symbols even where the study used another organism, and not in the table's order.

Column: 41598_2024_65308_MOESM1_ESM.docx-2-Common_name
Genes (20): CA2, ESR1, ADORA2A, ADORA1, ESR2, CDK1, FLT1, CDK4, PIK3CA, ERBB2, AR, SLC6A3, MAOB, PTPN1, CDK2, EGFR, CDK6, PTGS2, ADORA3, LCK
